Paper: PMC12757475
Gene lists read by software from the paper's tables and supplementary files (Rummagene). Names were converted to human gene symbols, whatever the organism studied; row order is not kept.

Column: main.nxml-Table_1-Gene_Name
Genes (19): ATP5F1A, FADD, GSDMD, IL6, MFN1, MFN2, MLKL, MT-CO1, MT-ND1, MT-ND4, NDUFB8, NLRP3, OPA1, RIPK1, RIPK3, SDHB, STING1, UQCRC2, ZBP1
